Paper: PMC5681521
Gene lists read by software from the paper's tables and supplementary files (Rummagene). Names were converted to human gene symbols, whatever the organism studied; row order is not kept.

Column: fimmu-08-01465.nxml--Biomarker
Caption: Serum levels of **3**  Serum levels of selected markers assessed by antibody array in Lewis rats injected i.a. with PACDMEMbaselineGM-CSFICAM-1IFN-γIL-1αIL-2IL-4IL-10L-selectinMIP-3αTIMP-1
Genes (6): IL2, IL10, ICAM1, SELL, IL4, TIMP1
